Paper: PMC5690420
Source: Rummagene, which extracts columns of genes from supplementary tables. Genes are given as human symbols even where the study used another organism, and not in the table's order.

Column: pone.0188051.s008.xlsx-S1_Table-Gene
Caption: iScript cDNA synthesis kit (Bio-Rad) following manufacturer protocols. RT-qPCR primer sequences are shown in **S1 Table**  Primers used for RT-qPCR analysis of gene expression.(XLSX)  Click here for additional data file
Genes (12): ADM, BIRC5, CCNA1, DAXX, EEF1G, KDM6B, KLF4, NDRG1, SFXN2, SH3GL3, SRSF7, TRIM29
